Source: Rummagene, which extracts columns of genes from supplementary tables. Genes are given as human symbols even where the study used another organism, and not in the table's order.

Genes (28): B2M, C1R, CAB39, CD44, CLU, CNN2, COL1A1, COL1A2, COL23A1, CTSB, FN1, FSTL1, HEXA, HTRA1, IGFBP7, LOX, LOXL1, MMP2, NUCB1, PCOLCE, POSTN, SERPINE1, SERPINE2, SPARC, SVEP1, TGFBI, THBS2, TIMP1
Column: 41598_2020_74838_MOESM1_ESM.docx-0-User_ID; 41598_2020_74838_MOESM1_ESM.docx-0-Ensemble_Gene_ID
Caption: Up to **1**  Supplementary file1

Genes (17): ATP5F1A, ATP5F1B, CFL1, FASN, H3-7, HSP90AB1, HSP90B1, HSPA9, HSPB1, HSPD1, KRT18, KRT19, KRT8, MDH2, PDIA3, PREX1, SLC3A2
Column: 41598_2020_74838_MOESM1_ESM.docx-3-User_ID
Caption: Up to **1**  Supplementary file1

Genes (16): ATP5F1A, ATP5F1B, CFL1, FASN, HSP90AB1, HSP90B1, HSPA9, HSPB1, HSPD1, KRT18, KRT19, KRT8, MDH2, PDIA3, PREX1, SLC3A2
Column: 41598_2020_74838_MOESM1_ESM.docx-3-Ensemble_Gene_ID
Caption: Up to **1**  Supplementary file1

Paper: PMC7578015
